Paper: PMC8591138
Gene lists read by software from the paper's tables and supplementary files (Rummagene). Names were converted to human gene symbols, whatever the organism studied; row order is not kept.

Column: Data_Sheet_1.docx-0-Gene_Symbol
Caption: merged list of deregulated (upregulated and downregulated) genes of all the three mRNA datasets. **Supplementary Figures 1A,B**  Click here for additional data file
Genes (17): BCL2L1, BCL2L11, CCNB1, CCNE1, CDC5L, CREBBP, DDX17, ITGB4, MAPK14, MAPKAPK2, NR4A1, PAK2, PAWR, PLEC, SPP1, TP53, UHRF1

Column: Data_Sheet_2.xlsx-Sheet1-Table_S12_Genes_miRNAs_in_Signaling-metabolic_TF-metabolic_and_miRNA-metabolic_commonly_connecting_paths_links_with_prognostic_value_in_cervical_cancer
Caption: Click here for additional data file
Genes (54): AKR1B1, AKR1C2, AR, AURKA, BAD, BAX, BCL2L1, BRCA1, BUB3, BUD31, CCNB1, CDK1, CDKN2C, COX17, DNM3, E2F1, ESR1, EZH2, FLNA, FN1, FZR1, HSPA8, ID4, IKBKG, IL1R1, ING1, KAT2B, KIF2C, LUC7L3, MAP3K1, MCM3, MCM4, MCM5, MIF, MRE11, NASP, NDUFA11, NONO, PDK1, PLAUR, PRDX2, RAD50, RBBP4, RFC4, SERPINE1, SPP1, TAB2, TF, TMPO, TNF, TNFRSF1B, TP53, TRAF2, TYMS
